Source: Rummagene, which extracts columns of genes from supplementary tables. Genes are given as human symbols even where the study used another organism, and not in the table's order.

Genes (5): PIK3C3 WIPI1 ATG7 ATG10 ATG5
Column: v1.xml-Table_1-Function_in_autophagy

Paper: PMC9474723
